Source: Rummagene, which extracts columns of genes from supplementary tables. Genes are given as human symbols even where the study used another organism, and not in the table's order.

Genes (8): C12orf57 C2 C3 C4A C5 C6 C7 C9
Column: 41467_2024_47612_MOESM1_ESM.pdf-4-Atom

Paper: PMC11016061
